Paper: PMC6943904
Gene lists read by software from the paper's tables and supplementary files (Rummagene). Names were converted to human gene symbols, whatever the organism studied; row order is not kept.

Column: 12916_2019_1469_MOESM6_ESM.xlsx-Sheet1-Unnamed_1
Caption: 21 HF patients, 18 had available data for the percentage of fibrosis (Additional file **6**)  Additional file 6: Table S6. Fibrosis percentage and survival data for each heart failure sample
Genes (11): RPS13, RPS15, RPS16, RPS17, RPS19, RPS20, RPS21, RPS24, RPS25, RPS26, RPS27

Column: 12916_2019_1469_MOESM7_ESM.xlsx-Sheet1-Unnamed_1
Caption: be associated with fibrosis (non-zero coefficients), denoted as fibrosis-associated genes (Fig. 6c, Additional file **7**)  Additional file 7: Table S7. Fibrosis related genes identified by lasso regression analysis
Genes (30): ABI3BP, ACE2, AEBP1, ASPN, C3, CFD, COL1A1, COLQ, COMP, CREBZF, DDIT4, FIBIN, FSTL3, HBB, HSPA2, IGFBP3, IRX6, JAK2, LSAMP, MT1X, NPPA, PTDSS1, PTGDS, RASL11B, S100A9, SERPINE2, SFRP4, SGPP2, STK17A, TNFRSF12A
